Paper: PMC10819460
Gene lists read by software from the paper's tables and supplementary files (Rummagene). Names were converted to human gene symbols, whatever the organism studied; row order is not kept.

Column: pharmaceutics-16-00111.nxml-Table_1-MOA
Genes (6): IL17A, ADORA3, TNF, TYK2, PDE4A, S1PR1
